Paper: PMC9675225
Gene lists read by software from the paper's tables and supplementary files (Rummagene). Names were converted to human gene symbols, whatever the organism studied; row order is not kept.

Column: 12906_2022_3774_MOESM7_ESM.csv--Gene
Caption: target genes for SJC against male infertility. Detailed topological characteristics were presented in Table S**7**  Additional file 7:
Genes (23): MYC, PRKCA, RELA, YWHAZ, VIM, MDM2, STAT3, VHL, BRCA1, VCL, H4C16, TP53, RAF1, USP7, YWHAE, PPP1CC, PSMA7, RPLP0, PIK3R1, SF3B3, PPP2R1A, VCAM1, AKT1

Column: 12906_2022_3774_MOESM7_ESM.csv--name; 12906_2022_3774_MOESM7_ESM.csv--shared_name
Caption: target genes for SJC against male infertility. Detailed topological characteristics were presented in Table S**7**  Additional file 7:
Genes (263): RPL4, H4C11, RPS20, CUL4A, SMAD4, HSPA1B, CUL1, NOS2, JUN, PSMD4, H3C7, SIN3A, GRB2, CDC5L, RB1, DDB1, SNRNP70, VIM, KPNA2, PLK1, H4C8, CREBBP, TBK1, HNRNPU, RPS19, HNRNPK, GTF2I, H4C14, RPS3, PPP1CB, SF3B3, H4C4, MDM2, H3-4, SRSF1, GAPDH, PCBP1, CDKN1A, FLNA, DDX3X, PSMD2, PUF60, RPS4X, IKBKE, NCOA3, SP1, ACTG1, CUL3, NTRK1, CHD4, PRPF40A, FBXW11, RELA, SFN, C1QBP, HDAC5, RPS6KB2, RPS14, AKT1, ABL1, MAP3K1, RPLP0, PCNA, PSMC1, H2AX, PSMA7, BMI1, HNRNPA3, RPL24, RPS8, MAPK1, MCM5, RAF1, HSP90B1, PSMD1, STAT3, EP300, RPS15A, NCOR1, DDX5, CBL, NFKB1, GSK3B, H3C10, PSMC6, RPS3A, PRKN, HNRNPM, PXN, PRKCA, KAT5, RPL10, RPL18A, SNRNP200, PRMT1, VCAM1, SF3B2, SKP1, BTRC, RPL22, TRAF6, CANX, RPS27A, HIF1A, H4C6, H4C9, SMURF1, RPS18, PSMD3, SF3A1, H4C2, EFTUD2, HDAC1, ESR1, PPP2R1A, HUWE1, POLR2A, PSMA2, HDAC2, RPS7, H3C8, PIK3R1, EWSR1, XPO1, SLC25A5, SIRT1, CDK1, CUL2, PTEN, ARRB1, RPS13, ILK, PSMC5, ARRB2, SMAD2, HSPA8, SMC1A, FN1, PRKDC, PPP1CA, H4C5, VCL, IKBKB, RBMX, CRK, YWHAG, DHX15, ENO1, HDAC6, MCM3, H3C2, TNFRSF1A, H4C13, MYC, NFKBIA, PKM, RPS2, HSPB1, MAPK8, KAT2B, CTNNB1, PAK1, PSMC2, RBX1, MAPK3, VHL, HSP90AB1, H4C1, CUL4B, CSNK2B, RPL3, U2AF2, BRCA1, H3C6, STUB1, SRSF2, HSPA1A, COMMD3-BMI1, RPL7A, ATM, PPP1CC, MAP3K3, ITGA4, YWHAE, CDC37, PML, PSMC3, PSMA1, RPL6, RPS16, PPP2CA, SHC1, HDAC3, RPS10, SRC, RPL18, SNW1, CDK2, DAXX, H3C3, H3C1, RPL23, RPS5, YWHAZ, RPL11, RPL23A, ACTN4, PSMA3, PSMA6, H4C12, RPL14, RPSA, EGFR, H3C12, SF3B1, RAD21, PSMA5, RPS9, RPS6, SMC3, CHUK, CUL5, RPL5, RPL13, SRPK1, IKBKG, TRAF2, RPL7, H3C11, RPS27, ACTB, RAN, UBE2I, RPS11, PRPF8, YWHAB, HSPA1L, RPL15, IQGAP1, CDKN2A, PSMD11, MCM2, YWHAQ, H3C4, MSH2, H4C16, PRPF19, YWHAH, AR, H4C3, EEF1D, FUS, EIF4A3, CUL7, AURKA, H4C15, USP7, MCM7, HNRNPA1, TP53, SMAD3, CDK9, HNRNPC

Column: 12906_2022_Article_3774.nxml--HERBS_1
Caption: A total of **1**  The final selected compounds in Shengjing capsule for analysisEHACPRRLFCSPGLFCCP
Genes (6): CS, ASAH1, CRYGD, RLF, LTF, JUP

Column: 12906_2022_3774_MOESM4_ESM.csv--bg_annotation_InputName
Caption: [28]. Firstly, we constructed a PPI network of SJC targets containing 8363 nodes and 185,0**4**  Additional file 4:
Genes (28): RB1, HSPB1, BARD1, JUN, RAF1, AR, GSK3B, EGFR, CBL, MDM2, TNFRSF1A, SLC25A5, SIRT1, MAPK1, AHSA1, IKBKB, CDK2, NR3C1, CDKN2A, ESR1, HIF1A, PRKCA, TOP1, PTEN, TP53, NOS2, MAPK8, AKT1

Column: 12906_2022_3774_MOESM4_ESM.csv--bg_annotation_Name; 12906_2022_3774_MOESM4_ESM.csv--Matching_Attribute; 12906_2022_3774_MOESM4_ESM.csv--name; 12906_2022_3774_MOESM4_ESM.csv--shared_name
Caption: [28]. Firstly, we constructed a PPI network of SJC targets containing 8363 nodes and 185,0**4**  Additional file 4:
Genes (412): ATP5F1A, LDHA, PSMC2, TUFM, H4C4, POLR2A, RPS9, CDK1, LDHB, ATM, EEF1D, CTNNB1, MYH9, SMN2, HSPA1B, RBM39, PPP1CC, RAN, RPL13, WWOX, TARDBP, SFPQ, MAPK3, TRIM28, DNAJA1, DDX5, PRPF8, HNRNPK, UBL4A, HSPD1, MCM2, H3C2, SKP1, RPL15, H3-4, YWHAZ, RPL11, PLK1, NOS2, PKM, RPS8, RPS13, SFN, NCOR1, SUZ12, ACTN4, SQSTM1, RPL23A, NUCLEOLIN, NR3C1, H4C14, PCNA, SMARCA4, CUL7, PSMD1, RPL6, RPN1, HNRNPA3, ILF2, HSPA4, SMAD3, SMC1A, XRCC6, DAXX, AURKA, HSPA1L, ARRB1, CAND1, HNRNPA2B1, KAT5, CCDC8, MAP3K3, SIRT7, STUB1, RPS3A, KDM1A, H4C1, PPP1CB, NEDD8, EEF2, RPS3, COPS5, CHUK, RPL7A, CCT7, RPL5, HNRNPC, CUL3, GTF2I, SIN3A, AP2M1, BMI1, SMARCC1, PSMD11, KHDRBS1, THRAP3, RPL18, RPLP0, FUS, PABPC4, RPS16, PPP1CA, BTRC, SSRP1, PUF60, UCHL5, YBX1, XPO1, FN1, CUL4A, RPA3, LGALS3BP, SMN1, SMARCA5, OBSL1, HSPA1A, MCM7, CDC37, CRK, NONO, TUBB, HSP90B1, LRRK2, SMAD4, H4C5, ANXA2, RELA, DYNC1H1, CDKN1A, HDAC3, YWHAG, RPL4, PHB2, RANBP2, CBL, ACTG1, HNRNPA1, H4C11, ENO1, LMNA, RPL23, ARRB2, DDX21, SUPT16H, PSMC6, CANX, H3C10, RPS20, PPP2CA, RPSA, SMURF1, BAG3, RPS19, VHL, ILK, MSH2, TUBA1C, SF3B3, EEF1A1, H3C7, HDGF, RPL18A, EZH2, USP7, KRT18, C1QBP, TUBA4A, PSMA3, MYC, CLTC, PABPC1, EIF6, RPL14, TRAF2, H3C8, TP53BP1, VCP, SUMO1, HUWE1, SLC25A5, RBX1, SHC1, EGFR, RACK1, SNW1, SNRNP200, H3C6, CDKN2A, SPTAN1, EPS15, SRC, ACTB, RAF1, EP300, CFL1, H4C13, RPS6, AURKB, NOP56, AKT1, RPS2, CCT2, SP1, SRSF1, NCOA3, CCT5, RPS10, SMARCC2, HDAC5, YWHAB, H4C9, XRCC5, CUL5, YWHAH, H3C4, SUMO2, IKBKB, STAT3, SIRT1, HNRNPH1, P4HB, HSPA8, NTRK1, CAD, PRKN, MDC1, CUL4B, IKBKE, HSPB1, H4C6, GSK3B, SPTBN1, SNRNP70, RBMX, SYNCRIP, CSNK2B, SF1, GAPDH, VCAM1, MAPK1, MCM5, MCM3, CDK2, TOP1, HNRNPD, PAK1, TUBB4B, ILF3, NPM1, MAP3K1, PRKCA, MDM2, PRMT1, UBE2I, MRE11, H4C15, FBL, RPL24, CHD4, RPS4X, H4C8, H4C12, YY1, DDX3X, PHB1, SRPK2, PARP1, YWHAQ, DBN1, RAD21, DDX17, WDR5, PML, RB1, SF3A1, SMAD2, PRDX1, RPL3, RPS27, RPS7, PXN, H4C3, CCT6A, CREBBP, TRAF6, FLNA, RPS27A, UBB, CDK9, DHX9, SRSF2, PRPF40A, PSMD3, RBBP4, KPNA2, HDAC6, SMC3, TCP1, EMD, SET, VCL, CCT4, EIF4A3, PRKDC, H4C16, LIMA1, RPS15A, H3C12, PCBP1, SRRM2, HNRNPR, MYO1C, COMMD3-BMI1, PAN2, EED, RPL22, RPL7, RUVBL1, NOP2, RPS18, RNF2, RPL10, MATR3, RUVBL2, CCT3, STAU1, PAXIP1, CCT8, RPS11, AHSA1, ATP5F1B, EEF1G, TUBG1, RPA2, CUL2, PRMT5, UBC, PSMA5, HSPA9, PSMA6, HNRNPM, RPS5, IKBKG, STIP1, HIF1A, PTEN, DHX15, U2AF2, EWSR1, HSP90AB1, TP53, AR, LUC7L2, HDAC2, ESR1, PSMA1, FBXO6, RPA1, PSMC1, IQGAP1, SRPK1, PSMA7, H3C11, KPNB1, PRPF19, VIM, EFTUD2, PIK3R1, RPS14, FBXW11, DDB1, BARD1, HNRNPU, NAP1L1, HTT, SRRM1, JUN, TUBA1A, COPS6, ABL1, UPF1, MAPK8, PSMD4, SF3B2, MEPCE, CHD3, HDAC1, H2AX, H4C2, H3C1, SF3B1, NFKB1, HNRNPF, RPS6KB2, GRB2, PSMA2, PSMC5, TNFRSF1A, H3C3, YWHAE, BRCA1, TKT, NFKBIA, CDC5L, TBK1, PSMD2, ITGA4, CUL1, PSMC3, KAT2B, DCUN1D1, PPP2R1A

Column: 12906_2022_3774_MOESM1_ESM.xlsx-Sheet1-gene_symbol
Caption: A total of **1**  Additional file 1:
Genes (300): ABCG1, SELP, UGT1A1, ELK1, SREBF1, IL6, FOSL1, MMP3, SOD1, DCAF5, EGF, FABP5, GRIA2, PSMD3, TOP2A, NKX3-1, ADRA1B, CYCS, CCL2, KCNMA1, ABCA1, PTGER3, NOX3, PON1, ATP5F1B, XIAP, HTR1A, PRKCA, TNFRSF1B, E2F1, GSTM2, TOP1, CXCL10, CXCL2, MMP2, AUH, XDH, CDKN2A, SLC6A4, MCL1, GABRA6, LYZ, ACLY, TRPV1, CRP, SPP1, ABAT, F2, ACP3, SULT1E1, G6PD, SIRT1, PLA2G4A, CHEK1, HPSE, MDM2, GSTM1, AKT1, NCOA1, COL3A1, PRKACA, CAT, ALDH2, F3, TNF, CD40LG, HK2, IGF2, DECR1, CASP3, NOX1, POR, ADCY2, ABCC4, THBD, TGFB1, HTR2A, MAP2, PIM1, RB1, PTGES, PTGS1, E2F2, DPP4, COL1A2, AR, PLAT, CYP1A2, NUF2, ESR1, AKR1C3, ALOX5, TNFRSF1A, PGR, IGFBP3, GABRA3, ABCG2, KDR, CYP1B1, FOSL2, CHRM1, PECAM1, ADRA2B, IER3IP1, FOS, IRF1, CASP1, PRSS1, OPRM1, ACADM, HTR3A, OPRD1, PTPN1, IL4, MMP13, CYP2B6, GABRG3, GSK3B, PCOLCE, PPARA, CHRM2, IFNG, MAPK1, CYP3A4, BAX, ADRB2, NR3C2, BCL2L1, TP53, GABRE, SLC2A4, BIRC5, HIF1A, HSPA5, HTR1B, RXRG, KCNK10, SCN5A, PSMG1, EGFR, ADRA1A, HSPB1, CASP8, HRH1, CHRNA7, MET, DIO1, AHR, FASN, HSD3B2, F10, CTRB1, HERC5, CLDN4, HADHB, EGLN1, PDE3A, RXRB, NCF1, NFKBIA, ADRA1D, CCND1, CAV1, GSTA1, NR3C1, CACNA1S, ADRA2C, IKBKB, HSD3B1, C1R, CD44, AKR1B1, RXRA, RASA1, GABRA1, STAT1, MAOB, SLC6A2, CCNA2, RUNX1T1, ECI1, ACOX1, CDK2, GABRA2, ACACA, CASP9, CXCL11, DRD5, GSTA2, PPARD, AHSA1, ECE1, GABRA5, SERPINE1, EHHADH, RASSF1, PTEN, PLAU, HMOX1, CTSD, CHRM4, CXCL8, NOS3, ERBB2, MYC, TDRD7, IL2, NPEPPS, NOS2, PCNA, SLC6A3, DRD3, NQO1, MAP2K4, MT-ND6, DRD2, CHEK2, UCP2, ADH1C, GLB1, ADRA2A, PYGM, KCNH2, NFATC1, TYR, MPO, ADCYAP1, CDK4, NCOA2, ICAM1, CDKN1A, BCL2, LTA4H, OPRK1, IL1A, PTGES2, EIF6, HSF1, DRD1, MTOR, MAPK14, SLPI, OLR1, CYP1A1, DUOX2, NR1I3, ACHE, PIK3CG, ADH1B, CHRM3, CASP7, COL1A1, PARP1, IL1B, ADRB1, APOD, ODC1, MMP9, ERBB3, KCNK2, MGAM, GSTP1, CHRNA2, VCAM1, ALDH3A1, VEGFA, RUNX2, NR1I2, DRD4, CHRM5, CA2, ABCC2, HAS2, CALM3, CHUK, PRKCB, PDE4A, MMP8, JUN, F7, NOX5, MAOA, SELE, IL10, NFE2L2, CCNB1, PKIA, RAF1, INSR, PPP3CA, ADH1A, MAPK8, RELA, PTGS2, ESR2, ALOX12, GJA1, MMP1, CETP, PPARG

Column: 12906_2022_3774_MOESM2_ESM.xlsx-Sheet1-Gene
Caption: removal of duplications, 564 genes were finally considered to be associated with MI (Table S**2**)  Additional file 2:
Genes (550): CREM, PROK2, XRCC3, PIK3CA, NR5A1, DNAH17, PGR, TNP1, DNAI2, OFD1, CASP9, DNAAF4, GBA2, PPP2R3C, SEMA3A, BRAF, AURKC, BMAL1, RPGR, DDX3Y, AMH, FGF17, VAMP7, DRC5, IL1RN, HMGA2, H6PD, SGO2, SLCO6A1, HDAC6, STX2, CYB5A, GSTM1, UBE3A, KRT18, OGG1, IL2RA, CSNK2A2, RPS4Y2, LZTR1, GPX4, LMNA, WWOX, RSPH9, FLRT3, FOXJ1, DNAAF1, POR, NSUN7, PAEP, SPEF2, PRDM9, IGFBP3, HSPB1, RXFP2, RAF1, TGFB3, NR0B1, PRM2, RASA2, TGFB1, PMFBP1, DNAH9, CYP11B1, PDE11A, LEP, FANCM, ANXA5, CBL, RAD51, CAV1, STX1A, GNAT3, FMR1, TEX14, GALNTL5, TCTN2, FKBP6, CSTF2T, CCDC141, PRM1, DMD, ALB, KLHL10, MLH3, CFAP43, CATSPER2, TDRD7, TP53, NF2, SOS1, BRCA2, PIWIL3, FATE1, PDIA3, POC1A, PTEN, ATP6V0A2, CCDC39, CC2D2A, SOX10, KRAS, CDC14A, PRPS1, ESR2, GNRH1, DMRT3, WNT4, STK11, TSPY3, PRLR, RNF216, AZIN1, SOX3, RABL2B, PRKD1, TACR3, DNAAF19, INHA, SMAD1, EPPIN, POLR3B, CRISP2, STS, SLC9A8, NECTIN2, BBIP1, HSFY2, PROKR2, MRC1, GCM2, DNAAF6, CAT, CLC, MID1, HSPA1B, IFT74, DPY19L2, SELENOP, BARD1, NRAS, HAP1, ZP2, DAZ3, SMCHD1, NME8, CD40LG, CDY2A, ACE, ACSBG2, RAD23B, RIT1, CMPK1, A2ML1, CS, AKT1, SYCP1, HFE, LAMA1, GDF9, CLCA4, BPY2B, KITLG, BPY2, CPEB1, CST8, CEP131, SLC25A31, FGFR3, TMEM67, RBMXL2, H2AC18, USP9Y, CFAP298, NTRK1, ZMYND10, ERAL1, SYCP3, BRD2, CATSPER1, SMARCAL1, PLCZ1, CYP17A1, PPP1CC, IFT172, MDM2, GNAS, HSPA2, CLEC7A, POLG, NPHP4, TSPY10, SPAG17, CYP21A2, PTCH1, BRWD1, PIP, MRPS22, IL17RD, MSH5, PROP1, MT-CO3, MKRN3, DAZL, USP26, MAP3K1, CYP2B6, SOD3, MRAS, NOS2, FANCB, SPIDR, HS6ST1, TP63, KMT2D, CLOCK, WRN, PTPN11, IFT27, TNF, TDRD9, H1-7, H2BW1, RSPH1, GOPC, PMS2, LIG4, LHB, LHCGR, FSIP2, INSL3, FANCA, SEMA3E, ADGRG2, CYP19A1, MEST, DNAAF2, TAS1R3, SLC6A4, XPA, FCGR2A, TDRD1, SRA1, FGF8, AMHR2, LYVE1, DNMT3B, HPGDS, KISS1R, AXL, SBF1, POLL, CFAP221, DRC1, SDCCAG8, ERCC4, DNAH5, SRY, TTC21A, SPO11, HSPA1A, DMRT1, FANCD2, GAS2L2, MKS1, RABL2A, CCDC40, PNPLA6, SHOC2, CXCL8, SOS2, TWNK, PIWIL2, RBMY1A1, DNAAF5, MMP7, MAP2K2, DNAI1, SRD5A1, TERT, MTR, MEN1, RRAS, TMEM216, RAG1, INSR, PSMC3IP, STAR, KIT, BPY2C, ERCC1, NOS3, ANOS1, PRY, HSD11B1, PON1, NECTIN3, CST3, ENO1, PUM2, TSPY4, CEP19, KAT6B, DDX25, VCY, SOX2, ADAMTS16, SLC25A5, PARPBP, VDAC3, GSTT1, CTNS, DNAAF3, EGR4, GHR, SPAG1, ODAD4, LGR6, CNOT7, GTF2A1L, CDH1, CFAP44, DEFB126, STK36, CABYR, MCIDAS, ABRAXAS1, CMPK2, KDM5D, HESX1, PRL, HRAS, ODAD3, DICER1, DCTN4, WDR11, TSPY1, ALDH2, DUSP6, AGFG1, ODAD2, WT1, MEIOB, IGFBP1, DNMT3L, RAD51C, CDKL5, TEX15, NFE2L2, PIWIL4, PICK1, RIMS2, LRRC56, ARMC2, WDR35, HYDIN, AR, CDC25A, ERCC6, ATM, FN1, CDH23, GH1, DMPK, AHRR, HARS2, GFAP, GADD45G, GLA, MTHFR, RRAS2, UBE2B, SDHD, TPCN1, CFAP251, CDY1, KISS1, BRDT, SHOX, ESR1, TBC1D20, STAT5B, GSTM2, NOS1, ELP1, IGF2, SOD2, DMWD, FGFR1, MECP2, PATE1, TAC3, AHR, STRC, DAZ4, BCL2, STRA8, TAF7L, PRDX5, MTRR, PALB2, FOXP3, CFAP300, NPHP1, SPMAP2, ERCC2, WNT7A, BBS1, NODAL, PIWIL1, AKT3, BOLL, CDC6, NUP107, MED12, NANOS2, AFF2, LARS2, DRC4, INS, ENO4, DRC2, BSCL2, CFTR, FAS, BRIP1, AK7, GGN, BMPR1B, DHH, FEZF1, PARK7, HPRT1, DNAAF11, ELOVL2, RSPO1, SPRY4, BMP4, DNAH8, APOB, GSTK1, HSD3B2, CLPP, CYP11A1, DROSHA, CLDN2, CEP290, SHBG, DNAH7, BBS4, BDNF, SEPTIN12, SPATA16, SUN5, DDX4, HSD17B3, ACR, NSMF, RSPH3, BAX, GATA4, THRB, SLC16A7, BRCA1, NBN, ODF1, OTX2, EIF2B2, FLNB, LDHC, POMC, SYCE1, FSHB, MUC1, CHD7, CHEK2, ODAD1, RSPH4A, CYP1B1, IL6, RPGRIP1L, LEPR, SOX9, ZP3, TNNI3, SERPINA1, NR1H4, SRD5A2, PLAU, DNAH1, DNAL1, FOXL2, BLM, BMP15, UTP14C, SNRPN, MAP2K1, CGA, LHX4, DAZ1, XRCC2, PXT1, CTNNB1, HOXD11, HSD17B4, DNAH11, AIRE, TSC22D3, HERC2, PGAM4, NSD1, TEX11, GSTP1, TYSND1, SLC26A8, MSR1, DNAJB13, DAZ2, GAS6, CCNO, ZMYND15, TAF4B, NAT2, NR3C1, XRCC1, TSSK4, CYP1A1, PPARG, MUC5AC, ZFPM2, PRY2, GNRHR, NANOS1, TSSK1B, SOX11, IGF1, CLCN5, SOHLH1, TXN, ELN, DNMT1, NANOS3, FSHR, TSPYL1, BBS2, ATRX, SPATA9, DKC1, PDHA2, HSFY1
